Paper: PMC10871102
Source: Rummagene, which extracts columns of genes from supplementary tables. Genes are given as human symbols even where the study used another organism, and not in the table's order.

Column: genes-14-02175.nxml-Table_3-Genes
Genes (9): COMMD10, DES, DPP6, MACROD2, MYH7, NOTCH1, PRKAG2, SCN2B, SLMAP
